Source: Rummagene, which extracts columns of genes from supplementary tables. Genes are given as human symbols even where the study used another organism, and not in the table's order.

Genes (6): RPS13, PDE4D, CETP, ESR1, ADCY2, HTR3D
Column: fnins-07-00016.nxml--Target_gene
Caption: at a concentration of 3 μM significantly down-regulated a number of genes (up to 12**8**)  Top up-regulated genes in T98G cells treated with ADAPT-232 forte (3 mg/L) as investigated by Ingenuity Pathway analysisUP-REGULATED GENESGCM2EPHB1ALX1CHRNB4SF3B2WNT2BAICDACD37MDFITNNT2HSPA12BHSPB8HTR5A

Genes (5): ESR1, CETP, PDE4D, HTR3D, ADCY2
Column: fnins-07-00016.nxml--Gene

Genes (35): GPR37L1, ADGRG7, GPR4, ADGRG5, ADGRG4, HTR1F, GPR83, GPR17, ACKR5, GPR6, GPR65, GPR171, GPR101, GPR150, GPR141, GPR148, HTR1A, GPR22, ADGRF1, GPR61, GPR37, GPR160, GRM6, GPR88, GPR82, GPRC6A, GPR85, GPR151, GPR18, GPR179, GPR78, GPR12, GPR52, CMKLR2, GPR55
Column: fnins-07-00016.nxml--Genes

Genes (13): WNT2B, AICDA, SF3B2, ALX1, GCM2, CHRNB4, HSPA12B, HSPB8, EPHB1, CD37, TNNT2, HTR5A, MDFI
Column: fnins-07-00016.nxml--Symbol

Paper: PMC3576868
